Paper: PMC4657351
Gene lists read by software from the paper's tables and supplementary files (Rummagene). Names were converted to human gene symbols, whatever the organism studied; row order is not kept.

Column: 12985_2015_Article_420.nxml--Unnamed_0
Caption: A selected short list of EBOV or AIV entry-related genes is shown in Table **1**  A selected virus entry gene list from the parallel genome-wide RNAi screenGeneNPC1AIVEXT1VPS16CTSLTIM1FOLR1ARCN1ATP6V0CATP6V0D1ATP6AP1
Genes (9): CTSL, EXT1, ATP6AP1, ATP6V0C, VPS16, FOLR1, NPC1, ARCN1, ATP6V0D1
